Gene lists read by software from the paper's tables and supplementary files (Rummagene). Names were converted to human gene symbols, whatever the organism studied; row order is not kept.

Genes (2333): SIGMAR1 IRF2BP1 THBD CCNH RGS16 ARHGEF2 HTATIP2 SFPQ TBCA KBTBD2 PARP12 IL3RA ZNF587B GM2A PDLIM1 CORO1A KCTD15 SP2 EMC3 SATB1 PDE4D SLF2 SPTLC2 CD74 ATAD2B SLC43A3 ZC3HAV1 DBP INPP5D TIMELESS ELK3 TMEM160 RABGGTA SHC2 TIA1 PITPNA GUK1 HNRNPA0 RET GLRB MAML1 PLK2 EMP1 MICA MED24 GRWD1 PTGER2 PTPRM ATF5 GUCY1A1 C11orf24 WDR82 TMEM222 WDR41 TNFRSF10B NEDD9 RUNX1T1 CHMP1A STN1 DTX4 MTMR9 BBLN NPR1 HEMK1 ZNF134 MED16 TSEN34 PPM1G CBFB ATP2A3 RERGL APOLD1 DNAJC17 ATP1B3 MYCT1 NID1 RNF111 IFI35 CSNK1G2 SMO BMP6 HECA WDR55 CCR2 TRMT13 GALNS VPS28 TCIRG1 TACC3 VEGFC SRD5A3 CDON PRAF2 FOSB MMRN2 POLE2 MRPL17 CCRL2 PPWD1 IFIT3 FARP2 DLC1 RNF10 FAAP100 KRI1 CTIF LTBP1 SREBF1 TTLL1 IL22RA1 MRPL39 USB1 BANF1 RBMS2 PREPL FHL5 C1QB MAFK MSN TTC17 MBD1 DDX11 PTTG1IP RAB1B ATP13A1 COX7B ZNF331 CTCF H1-0 SAMHD1 CRIP1 SAP130 FANCG PIAS4 IRAK1 ADCY3 SFMBT1 STS TMEM51 UQCRC2 FZD1 FAM168B GRAP PIEZO2 H1-10 DDAH2 MCOLN1 ENTR1 ATP6V1B2 CHD3 AP3M2 TNS1 RPE JAKMIP2 SV2A RAB3D PIK3C2B PROCR GLUL BAX FOXF1 DOHH ARPC1B TLE2 SPRED2 TBCB TXLNA GPM6B PTBP1 SCYL3 THUMPD2 DNAJC2 CCNL2 RAMP2 HMGN3 FGD6 NAA50 MXD1 ATP5F1C MEIS2 FLII DUSP11 IFIT2 LITAF SDF2 BUB1B CD79B NUFIP1 DDX21 EML3 COL17A1 ANKRD10 TNF HLA-DPA1 PI4KA LIPA ANKLE2 SNF8 F8 PFKFB2 TNFSF12 CYP26B1 HBEGF SNRK GPR18 RPIA RHBDF2 TMEM14A HS1BP3 PPP2R1A DDX17 CYBA ENTPD4 HSPG2 CD44 HSPB3 NCF2 CMKLR1 ALB MAP4 CENPB MATK XPO6 ATP6AP1 FXYD6 TRAM2 SNPH PPFIBP1 SEC24D TRIM8 SGTA AP1B1 GNAI2 ANXA5 SERPINB1 EFEMP2 TRIM28 PLOD1 SLC35E2B PBLD CCDC85B CYTH1 TEAD3 PAK2 KHDRBS1 TUSC2 SMAGP CDK2 KLC1 NME3 APOBEC3F HSPB2 DNAJC8 LAMC1 RANBP10 PDCD5 ZDHHC14 HPS6 KANK3 KLF13 IQGAP1 PGAP6 IL10RB CDK5 ELL2 PDLIM3 LPIN1 MED28 TMEM127 LAPTM4B RFXANK SIPA1 CARS1 TESK1 HECTD3 EPHA2 LUZP1 CDIPT RHOF USP16 DMAC2 NMI RAP2B XPO4 PACS2 POLR2C NR4A2 TRPM4 RELA HEXB NDUFAF3 MR1 MACROH2A2 IDO1 BTN3A2 SERPINH1 SIRT2 TUT4 YIF1B FOXD1 DEFB1 ANTXR1 WIPF2 ADAMTS5 MXD4 TMEM168 DNAJB1 CPOX C3 CYBB C1QA FCN1 CAMTA2 ARGLU1 ATP5IF1 TCF20 TAP1 ELAC2 KDELR1 ATP6V0A2 ASPHD1 MLST8 LMO2 ARL4C DNMT3A CCL5 ALG3 ID1 WDR62 CX3CR1 RNF25 MAX SEMA7A CAPZB CEP83 IL4R SLC48A1 IL32 THAP11 TFPT THOC5 SRSF8 OAS2 TCIM PRF1 RPS6KA3 WDR3 MDN1 CASKIN2 RBFOX1 ASTE1 CASP2 FADS1 OAS3 VASH1 CCND3 PLPP1 SNIP1 CCDC51 CLCN3 GLB1 UBXN6 ACP2 IFNAR2 CCDC198 EXPH5 HIPK2 BIRC2 RNF40 CD247 GNL1 TMUB2 CDIP1 INTS11 DESI1 C8orf33 ABL1 SNX3 ZNF345 DVL2 HLA-DMB EIF3E MYBPH ENAH PRKCH MAPK6 LILRA5 CINP ALDOB HDAC4 TMEM47 BCL2A1 CRY1 HNRNPA2B1 ABCF1 SPIDR CEP192 ARAF YWHAB ATP13A2 COPS8 MED20 CHORDC1 VPS16 FRAT1 ENO2 HLA-DRA BRD1 LRRC59 B4GALT5 SOD1 ZC3H14 CD160 HOXA11 HPD STUB1 GSTA1 ARG2 C2 MAP1B BAMBI NAB2 HMGCR TMEM94 PSENEN ODC1 SNRNP70 OS9 CHD1 RASIP1 HHLA2 DOCK2 COXFA4L2 CACNA1A NRN1 NBAS CSRP2 ZNF574 DNAJC1 PLAT MTNR1A ACTR1B MYNN SON SLC2A3 SLC25A4 TPM4 BORCS6 HCLS1 TGFB1 PLCG1 FXR1 LBH ECM1 CBX4 ADAM12 DMD SP110 ZSCAN31 HPS1 SCAP EMP3 PLIN3 DEPP1 CAPN1 GOLGA8A HLA-DMA TMBIM1 CD48 KPNB1 STK17A HOXC6 TAGLN TRPV2 ZCCHC8 RFC2 ZNF189 GCN1 KCTD7 ILF3 AOPEP PPRC1 SLC35C1 POGLUT2 ABCF2 ACTMAP RNF144A SMG8 ANXA6 PLA2G4C VIM FH LDB2 TMEM50B WFDC1 RER1 ARID3A APOL1 WRAP53 TEAD4 CD53 PSMF1 RHOD GDF11 ITPA STAB1 PTPRK CPSF1 HDAC7 TNC RBM26 DAPK3 GBP2 EIF4G3 SHC1 RPS27L S100A8 CSNK1A1 EPB41L5 DNAJC3 ARID5B LARP7 TFRC PGM5 GNB2 MCM7 SH3GL1 EPM2AIP1 SPON2 DDRGK1 TMEM140 DUSP5 WDCP CIAO3 PF4 COMT RELB METTL22 MARK4 MGAT5 EXTL3 BAG6 WSB1 QPCT NIP7 EFHD1 NR1D1 FAM53C NDE1 RPN2 DPH2 CD40 SOX4 HLX DNMT1 RBM6 GGH POP7 SARM1 SEMA3B UNC5B CD55 TSR1 COL4A1 EPAS1 IRAK3 BET1L A4GALT OSER1 USP25 ANXA11 TSPAN13 NUP188 ORMDL2 PPP1CA RGS3 RBM10 MRPL12 NFIX ELOVL5 FSCN1 FOXJ2 ATG101 LPCAT4 SYT17 ISG20 NIF3L1 FNBP4 ENC1 MEGF8 UBB SEMA4G MAU2 SCARF1 DCUN1D4 UPF1 NOX4 APEH ANGPTL2 RBCK1 HOXD11 UBE2H PVRIG ANKRD26 RANBP3 DCLRE1C CLDN4 LAGE3 GJA5 TCF3 ABCA3 AP2S1 POLD4 HOXC10 MTMR4 STK17B UPK1A ZMIZ1 SYNM ERO1A MGAT2 IL2RB RRAS CORO1C IRS2 TMEM39A CD38 ACVRL1 XRCC1 KLHL24 FEZ1 GRN SART1 HBP1 TUBA1C CYP1B1 MAFB PPM1F CEBPD CTC1 GTF2B GRK6 ARHGEF17 TGFB1I1 NRBP1 CSTF3 CYFIP1 CCDC28A NOTCH1 TTLL7 ADA2 GATA3 TBC1D8 TM4SF1 TOR1A MAP7D1 ARID5A ISYNA1 MS4A4A NNMT STAT3 FARS2 NT5DC2 MACROH2A1 CLIC4 BTAF1 CD248 WDR73 RIC8A GIT1 MAP3K11 RERE INTS6 PSMA3 GYS1 PGM3 WRN ARHGEF15 CAT CLIP2 POLE3 PURA SLC35H1 ST6GALNAC4 SNRPB2 RASGRP3 DGKZ RASSF2 HEMK2 TMEM242 GFUS MCRS1 BTN2A2 SLC9D1 TMEM184B EFNA5 CREB1 KIZ NOP2 BCL3 TNFRSF12A CD34 ANO3 CEMIP2 CRELD2 NCDN DENND5A PHF2 SRM MAVS ID3 R3HCC1 TUBB4B TRIM68 SLC10A3 GZMA VAV1 GPR63 DECR1 TAGLN2 SLC35A2 COL4A2 PLOD3 RIPOR1 NCBP1 SLC38A2 DFFA FBXO46 AEBP1 DDX23 EFHC1 NUP62CL CST6 ZDHHC18 DESI2 DUSP6 RPL30 FAM222B BCL7B OAZ1 USP14 PSTPIP2 EPHB4 INTS1 ARMC7 MTF2 ITGA5 TATDN2 ATG2B GNA11 C3orf52 FUT1 DDA1 PTPRC ST3GAL2 SNN SEC24C MEX3D STMN3 FYB1 ICMT C2CD2L STK10 POLR3K CALHM2 CLIC1 E2F3 NEK3 TMEM185B GDE1 GIMAP4 DOK1 CRKL GPR107 DRAP1 CSPG4 CDKN2D CBR3 CHPF2 SLC19A2 EXT1 ACTR6 PXDN S1PR4 BLTP2 ZNF207 CCNT1 NPDC1 G6PC1 KNOP1 TK1 CLIC3 PPP1R3C TUFT1 SLC22A17 TSPAN31 AIP SMAD3 SGSH MGAT4B TCF25 GZMH PIGT TDRKH MEF2A LPAR6 PPP1R13B IGF2R KIFBP TNFRSF10D CTSS DUSP22 DNAJC15 KPNA2 OAZ2 RAP1GDS1 PRP4K ACTN4 RNF146 TWIST1 OTUB1 RNF32 ZNF410 SMTN NABP1 LMAN2 FAS IL27RA NAGK FRAT2 PNKP PTPN13 SLC35F6 EHD4 AFG3L2 UBQLN2 SMG6 ZNF202 PSMD8 CORO1B PRDX4 UBA7 CDK16 SLC37A4 CLIP4 SDCBP YIPF3 GUCY1B1 FKBP14 ARMCX2 DDOST POU6F1 SURF2 LDOC1 EFNB1 TECPR2 DUSP7 CLTA JMJD6 ARHGAP1 CREBBP THEM6 MARCKSL1 KMT2B THOC1 ZMYM5 YIPF2 PBX1 TMEM39B NFATC1 SPR PAM NUAK2 DHX57 TOP2A ZCCHC10 POLG2 LAPTM5 RNASEL SYT11 HHEX INPP4A RNPEPL1 SOD3 PHLDA2 HSPA5 BAZ1A IFT88 SLC25A22 OAS1 DDX54 COLGALT1 NR0B2 TMEM161A TSR2 PTHLH LRP2BP LILRB2 HPSE TRIM44 VCP P3H4 PTPA TUBB6 PTPRE DENND4A MRTO4 SH3YL1 LYZ GNG11 PDE2A CARHSP1 SMARCD2 TMEM131L TGOLN2 UBE2G1 INSIG2 EFNA1 VPS4A CISH TRIM24 ANP32B KIAA0040 MID1IP1 FAM110B ZNF133 PYGL SMC4 ARFGAP2 PCIF1 KLF15 HABP4 CSRNP2 HSPA8 RUSC2 PMP22 RAC2 PTGS1 ECD ADGRL1 LYN PCK1 TMEM43 DONSON ZNF35 SLC12A9 DOCK6 KIF2A PIGZ IL2RG CLEC3B SPEN SMARCB1 MAP4K3 PLEKHO1 RASGRP1 GPER1 ADRM1 CEP162 RCBTB1 TSPAN4 INHA HYAL2 BGN RFX2 CEP41 C1orf56 PEX16 OSGEPL1 FKBPL ANO1 CEP55 RUVBL2 PIAS3 ASCC2 ST8SIA4 PMPCA TCF15 RSRC2 SPRING1 NINJ1 RABEPK STXBP1 CWC25 NPC1 MPG JADE1 GNAI3 DNAJB12 LRRN2 QSOX1 ZFP36L1 IMPDH1 PRKD2 EHD3 PDLIM7 FAM174C CRK NIBAN1 MYRIP RLF SRSF5 ALPL ELOVL1 NCAM1 RNPEP GPR52 LPP GEM CXCL1 MYLK DMTF1 LILRB1 MT1G PNISR TNFRSF10C N4BP2L2 GPRC5B MAST3 DCTN1 LRPAP1 APOC3 UPB1 SPATS2 PIP4K2A MYDGF IFI30 NYNRIN HNRNPUL1 RPH3AL HK2 IGFBP5 AKIP1 PLEK ATP1B2 PDLIM4 FBXO31 RAB40C OGFOD1 RPS6KA2 PINK1 HRAS PARP6 DPP3 PSMB8 XPNPEP2 TUFM PCOLCE NCOR2 FCHSD2 FAM50A RETREG3 TMOD1 RPL22 OFD1 VEZF1 SKIC8 MASP2 TNIP1 TERF2IP DKK3 VCAN RCAN2 TNFAIP1 NUP153 ADORA1 CHST3 ADAR BCL7C BLNK NR2C1 CDK2AP2 NOP56 USP22 PRPF39 THOC2 TAP2 MICALL1 CKS2 CYP4A11 RABGAP1L PRR14L TWF2 NMT1 ATP5F1B KIAA0930 SRSF11 FNDC4 ERAL1 RMND5A SOX18 KLKB1 NXT1 HADHA HRG SQSTM1 TKT CALML3 RBM5 CD151 FLNC HNRNPA1 SELE NME7 ITGA8 CRTAP CCDC81 LRRC8B MTA1 LCP2 PRR5L SF3B1 SLC39A14 TMEM183A TNFRSF11B RASGRP2 MYL4 P4HTM TTC39A DENND3 MYO9B GLTP NFKB2 CDC42SE1 APOH CAMSAP1 PTX3 LTBR DLD BRPF1 YTHDC2 CCDC69 PIK3C3 PCID2 MKLN1 IL21R SETD1B ITPKB CNOT2 DPM2 KCNC4 CD3D ICA1 ARHGEF40 LIMS2 ENY2 GIT2 NCK2 RAE1 KEAP1 TSPAN7 MYH10 BCL10 SGSM2 SMOX DNASE1L1 EIF1B HIF1AN OLAH PLEKHA4 COL1A2 WBP2 VRK3 FIRRM PRDX6 GULP1 PAN2 CDC16 SEC16A SEMA3F MVP DCP1A CBX7 TRMO PRELP NELFCD NID2 IL33R TGFB2 PCDH17 LST1 XPC AP2M1 CNPY3 AP5S1 TMED9 CANT1 DCHS1 NFKBIA RGL1 SLC35E1 CTSA ADAT1 CAPNS1 PILRA ATP6V0D1 DYSF MRPS31 MYD88 ZNF337 RNF44 PPARGC1A TCTN3 CTSZ ARHGAP10 BIN2 ADGRE5 PTP4A3 PDK4 ZNF408 CTDSP2 VPS13C SCD ETNK2 EXOSC5 UBTF GAK AK1 SPATA2L SLIRP SLC15A3 BTN2A1 NDUFB6 SMG5 NUBP2 BATF3 ZNF442 HMG20B TGIF2 ICAM4 ABCC1 BST2 ATP5MG SF1 COPS7A ABHD18 LMNB1 ADGRE1 RUBCN PCNA FASTK SNAI2 TSC22D3 MAP3K8 MANBA LPL USP19 WDR4 DDX5 INPP1 RGS19 HLA-E OSTM1 PSMD2 CLK1 ZBTB17 TSPYL2 C3AR1 AKAP8L TGFBI ILRUN FN1 MS4A6A BCR GPR4 PEX26 SF3B2 RPAP1 BMP2 DHPS PFKFB3 OLFML1 ARC IFNAR1 SYN1 DPF2 PSMB10 HMGXB3 VCPKMT PLXNB2 REEP4 KLF2 COPE CCDC177 APOBR BRD4 IP6K1 RSL24D1 NR3C1 UNC45A IL15RA BICD2 FNBP1 ASCL3 BCAT2 CTNNBL1 CDC37 MEIS1 OLFML2A TPGS2 RNF186 IFIH1 WIPF1 PER1 LONRF3 DDIT4 VAMP5 CRIPT ACTR1A RIOX1 JUP ROBO4 GRB14 MRPS15 ACLY P2RY13 MGLL SDF4 SLC2A8 LPCAT1 MCM5 DDIT3 MREG ALG13 FAM32A CD2BP2 TRADD ST6GAL1 LGALS3BP SPSB1 RRAD RPL38 IER2 BLMH ERGIC3 KHDRBS3 RAB14 ASAP2 CNP FANCI SMC5 ADA MATN2 ITGAL MEF2C GFOD2 CYTH4 EMD DUSP14 PES1 P3H1 FABP1 ZFC3H1 AHR REM1 YIF1A RIN2 TRIB3 SLC39A7 RPS6KB2 RAD9A MGRN1 YEATS2 SLC20A1 GATAD2A LSP1 MFGE8 IGFBP6 CD14 GPATCH2L UBAP2L PCGF2 SPATA20 ILK ANKS1B ARHGAP25 AGPAT1 ARK2N IL10RA NOCT DDX41 ASB6 PDIA5 MLX MOCS1 SEC61G DCPS CCDC22 BRD2 NUP62 ALPK3 PPM1D GCH1 NRIP2 PAH SLIT3 GABARAP CD300A OTOR RGS4 NUDT13 TOR1B PNPLA2 NFIL3 PPIB SLC68A1 SOCS2 PNRC1 DEGS1 MTHFD2 GADD45G GALNT11 XBP1 FASTKD3 RAB5B OGFR FRMD4A CPA4 ADO CLTB AR PXDC1 PLIN2 BRD3 RABIF NCKAP1L ESYT1 RAB32 ZNF768 TBC1D17 VPS37B KDELR3 CD4 HSP90AB1 CYB5R3 NDUFA1 TIE1 CEACAM1 NFYA TTC3 GRB2 APLNR GATM MOXD1 ARAP3 ADPGK ZNF212 CRELD1 CIAPIN1 GPRC5A NXN LIF PXMP4 ACD DUSP1 EPB41L2 ZNF638 TMEM33 TSR3 ALMS1 KDM3A SERPINB6 PSG4 VASP PFN1 CCDC85C PARP1 EBLN2 GGNBP2 GIMAP6 CLTC KHNYN PCDH12 CFD HIRIP3 CFAP20 LRP10 RABAC1 CCDC91 GATA2 FHOD1 GPATCH2 LRFN3 ACP1 RFK PPP6R1 CD1D RNF125 EVA1B KATNB1 BBS9 UBE2A F11R NAGA TGM2 FLT3LG WFS1 IFI27 HTRA2 SNAPC3 SF3A2 GPR65 RHOG CARM1 ADCY6 CASP1 WDR77 ANK1 ARPC1A ATP6V0C SLC25A6 MRPL4 MYO9A SH2B3 ENOSF1 H4C4 TBL3 IRF7 CFP TSPO MAP3K6 NECAP2 XPO1 TNFRSF1A IGFBP1 GMEB2 ZNF444 PITPNM1 GHR CALM3 GRK2 SMIM8 UNC50 TLR7 MXRA8 FKTN TM9SF1 FHL3 CSPP1 PPP1R10 SH3BGRL3 CCR1 ABHD4 FGR TMSB10 P2RX4 ATP8B2 LDHB DNAAF11 CDC25B FCGRT SOD2 HDAC9 MAP3K3 KLF3 OSR2 PNN TRIM32 PPP4C ARHGEF26 MAP1S MEF2D CD2 CNTFR NR4A3 SQLE MAN1B1 RND1 LUC7L3 SOAT1 GMPPB DLGAP4 SLC5A6 MTF1 AKT1 CTDNEP1 MPZL2 SSBP1 SEMA4C CFAP44 COMMD9 PPP2R3C KIAA0232 TP53I11 NPLOC4 MTERF1 TNFSF10 DNAH6 PKN1 STOM TAPBPL ZFHX3 UBN1 ARHGAP44 BAG2 ADAMTS1 NKG7 EXOSC7 CX3CL1 PNPLA6 FICD SLC12A4 MAP4K4 CPLANE1 ADGRL4 SLC16A3 PECAM1 PMAIP1 TAF6 MAP4K2 TGFBR2 PRR14 TARS2 SPTBN1 TLR8 BTF3 IL1R1 HDAC5 CCT6A CAVIN3 MAP2K1 EP400 HEG1 CEBPB MCAM PPIP5K2 NLRX1 NAALADL1 C1orf35 LDLRAP1 BMS1 TLR3 RAB35 MMP11 EGR3 CCL4 TIMP1 IRF1 CEBPA PPT1 CPNE1 EFHD2 RTL8C FGFR1 NDOR1 RNASEH2A INPP5A GPR3 MAP3K7 RNH1 KHDC4 TMEM126B EMILIN1 NETO2 PSMD10 KCNK5 ARHGAP45 CDH5 POLR2A LDLR DPAGT1 ITGB1BP1 PGF CAMK1 COL5A1 R3HDM4 RNASE6 CAND2 DAG1 GADD45GIP1 SRSF2 MVD SRPRA PLK3 RTN2 TCF4 FAM135A WARS1 CTBP1 PHB2 TSPAN14 YWHAH HYOU1 SCAF4 AXL NPR2 NAT10 NOSIP HTT SRF PRPF6 UBE2Z H2BC12 RCE1 RAG1 TRAK1 PEAK1 CENPE DAPK2 RAI2 MYOZ2 ICAM2 FSTL1 SYNJ1 NRP1 SLC22A8 PLEKHJ1 VAT1 TUBGCP4 RRM2 TSEN2 TTI1 TEX261 CLK4 OLFML2B ZNF580 HERC4 REV1 RMDN3 HCFC1R1 EFNB2 GSE1 SECTM1 ZMIZ2 NARF SUPT5H CENPF NDRG3 EXOC7 GPI MAOA PUS7L CSF1R FXN MTFR1 FGL2 LMNA ZYX PGLS ANKRD40 BAZ2B DVL3 HCK CSRP1 IFNGR2 PSMD11 TMEM248 PFKL RSRP1 CDC34 AP4M1 BFSP1 INTS9 TRMT1 RALGDS GLA C1orf21 SERTAD2 TAPBP MAP2K3 EPB41L4A APP PRCP DDR1 WSB2 HSP90AA1 PRMT2IP RGL2 EHBP1L1 AREG ITM2C JAM2 PML KLHL22 DDB2 CTSW RUFY1 PLXNA2 HK1 TES NOS3 CCDC134 NFKB1 PHACTR2 FILIP1L GPR22 RGS9 MED25 CUX1 MAEA ALAS1 IRF8 FXYD5 SPRY4 ACTN1 NADK ITGAM POLG MYOF EGFL7 COL6A1 STIM1 H2BC21 PIK3CG PSMB6 DCAF7 RNF24 HNRNPF TRIOBP EXOSC8 LEPROTL1 ERG SLC27A3 STAT6 LTC4S WNT3 NRGN TNFAIP2 TBX2 SLC14A1 CTNS VPS35 DAP EIF3G TLE3 CST7 CD93 TPT1 PI4K2A TDRD3 SETD5 IER3 INPPL1 METTL3 SNRNP35 ENTREP1 GSAP PSEN2 CTSV ZFP36 MRPL44 SCO2 PROZ PHLDA1 TP53 SUGP1 ATP2A2 LGALS1 C6orf47 ZNF593 UBE2J1 EIF4G1 TNFRSF21 LIMD1 USPL1 INSL4 ACTL6A PLEKHO2 LAMB2 SLFN12 GALNT1 TTC12 RHOB FADS2 LAMTOR5 WDR19 NR2F2 ATP5F1A GUSB FCN3 SEC24A TRIM9 MPV17 EML2 KCTD3 PRPF3 WDR1 C2CD2 SMG9 CSTPP1 WAPL LAMA5 OGA MAPK1IP1L MUL1 CRHBP CNNM3 LOXL2 NAA10 PYCARD SFXN3 P4HB TPD52L2 KLF11 UBE2O ZNF227 TNFRSF14 SNRNP27 ADGRA2 CST3 TRA2A JPT1 PLEKHM1 TLCD3A ENDOD1 CCNK NFKBIE HOXB5 NDUFB3 PLAC8 UCP2 HOMER3 PPP2R5B PAQR4 TMEM97 MYO1F ZFAND5 NIPAL2 CCL2 DGAT1 RPUSD2 FBN1 GNG5 WWC3 TIPARP NXF1 SAMD4A KLF9 PPP2R1B CAVIN1 GYPC LILRA1 MRPS34 GDI1 CDK10 DHX38 EAF2 RAP2A SLC13A2 PARVB DCTN2 GSDMD MED12 OSMR PKD1 CSDC2 ARHGAP17 CYP2B6 KPNA6 PLP2 AMD1 ZCCHC2 HERPUD1 GTF3C5 TRA2B EIF4A2 PDPN CGA HLA-C PLPP3 DAAM2 MOK MSMO1 SRPX2 FLNA LYL1 CD69 PDGFRL ANXA1 CPSF6 GINS2 TICAM1 SLC38A7 MFNG PDIA4 RRBP1 CEP43 RBM42 MYO1C KIFC3 ZNF142 YTHDC1 MX2 FADD IDH1 SKI FUBP1 RCN3 ZEB2 CD37 UBE4B CHMP7 HOXC4 FBXO21 MSX1 EIF1 MAP3K14 PTOV1 MAPK11 CSTA ADM INPP5K PPP1R1A MANF SSTR2 APOL6 NDUFS7 YY1AP1 RALB UBE2D3 SPARC ETV5 RAB23 DUSP12 PIBF1 GLIPR1 CNOT3 NOTCH4 DNAAF5 H1-2 CREB3L2 LASP1 PCBP1 STRN4 FPR3 KLHL18 EHD2 CYB5R1 CXCL10 CREB5 DDN NISCH ITGA4 HNRNPH3 RAB9A SNTB1 UBE2I SMNDC1 S100A10 CASC3 HBB PEF1 AP2A2 MBOAT7 COL3A1 TMEM70 PAF1 C1R SDF2L1 TIGAR SCAMP3 PDGFRB CD99 MARK3 MT1M CDC42EP1 SPHK1 MED15 RNF187 COPS6 MAD2L1BP NKTR BRF2 LAMB1 TBX3 CAVIN2 ITGB2 TRIM27 TYK2 B4GALT7 ENG ARPC2 CAMKK2 VPS53 SSNA1 TBC1D8B TENT5C BEX3 LCP1 DHX8 RNF123 DPEP2 DRAM1 HLA-DRB1 PLA1A RBM38 POLR2B AQP6 USP36 PDGFB FADS3 TINF2 FKBP5 MAN2B1 PRR16 APMAP ZBTB33 SOX17 RAB11B GARRE1 SF3A1 CCND1 VARS1 SCPEP1 RHOC MEN1 PLAU HOXB6 DHCR24 FCER1G ETS1 HOXB7 PLG ANKHD1 RNASE1 NCLN MINDY1 VANGL1 FAM89B KMT2D B9D2 RANBP17 ERCC3 TOR1AIP2 MRC2 CRYAB SRSF3 INPP5F LRRC32 SDC4 LUC7L IER5 TPP1 GADD45A NDST2 PPBP MSC CYP27B1 MLLT1 CCND2 ARFGAP1 ISG15 ABR TMEM132A NFE2 PIK3R3 CSNK1D VGLL4 C11orf68 COXFA4 MON1B NFE2L2 NACA CHMP6 ADCY7 ZPR1 TXNIP SRSF7 ALDOA SLC41A3 RPS24 AMDHD2 POGLUT1 BNIP1 TBC1D2B CCL20 IFRD2 USP20 ZHX2 YKT6 TINAGL1 KIR2DL1 TYROBP RIDA SNRPF MN1 PRPF19 IQSEC1 YLPM1 ENOPH1 NECTIN1 TMC6 EGF DCTN6 CDR2L PSMD13 HPCAL1 RUFY3 PSMD5 BTN3A1 ELF4 CRTC1 ACE UPP1 FAM193A DCAF15 TUBB KDR HAUS2 ATP1A2 ETV2 LSM7 DDX49 TRIB1 PSME4 SOCS1 SIDT2 ZAP70 COTL1 RPA1 SLC13A3 FOXK2 CA11 NIT2 JADE3 NT5E KIAA0586 TNFRSF1B CDH11 PITPNC1 SLC50A1 ELMO2 GJC1 SNX17 SLC6A13 SLC4A2 FKBP11 CIC STX5 TRPM6 MEPCE SMAD6 LIN37 HOXB2 TMEM45A NPFF WTAP INF2 EMP2 MORC2 CDK6 DYNC1LI2 PHLDB1 F2R TPM1 CCDC86 MMP2 CUEDC1 METTL16 SRSF10 MGAT1 CSNK1E ZBTB5 ERBIN PLXND1 SYNGR2 EMC8 JAG2 LMO4 RRP7A RBM39 SOWAHC ZCCHC24 DNAJA1 AOAH CTDSP1 HLA-DQB1 TMSB15A SLC39A9 ERH RAB31 DUSP3 IKZF1 ESD PTPN6 PITPNB SECISBP2 SPRY1 MNT DUSP10 IRGQ SLC8B1 THBS2 MAPK12 CCNT2 EHMT2 CBX6 KDM5B PTPN21 CCN4 SLCO3A1 S100A11 ASPH PLEKHF1 TSC1 GNG7 MRAS MTRF1 ESS2 JAK1 NRAS VLDLR FBP1 KIAA0753 MRPS28 SRSF6 CHD8 CD52 PGR FLOT1 GJA4 JCAD SHFL FLT4 EMID1 ACADSB OGT CSK SMARCA4 DHX30 RYBP IDS POLR2E H3C2 PIP5K1C TOR4A MRPS18A GRAMD1B OSGIN2 GNA14 CCR4 BOP1 TRIB2
Column: pone.0222948.s002.xlsx-Sheet1-Unnamed_6
Caption: datasets from the NEPTUNE study with relevance to this manuscript are provided in the **S1 Table**  Overlap in gene expression between different cohorts of the study.(XLSX)  Click here for additional data file

Genes (165): UBD GJA1 GREM1 GLS NIBAN1 RASL11B MX2 RASD1 RRM2 IER3 TFPI2 SEMA3E ARL16 LIPG CXCL1 LDLR MX1 ZC3H12A CEP19 TMPO DHRS3 CCL5 PDZK1IP1 PIM2 TOP2A PEDS1-UBE2V1 POSTN H2AC6 CXCL2 IL6 SLC7A2 SYT13 ADGRF1 SIK1 OXTR FOXA1 CNN1 MSMO1 ASF1B CSF2 GRK5 BCL6 EPSTI1 SAA1 IL1A DACT1 KIF11 LRRN3 WNT2B TNF HMOX1 ACTG2 CENPF GDF15 CXCL8 MYL1 C1S CCL3 IFIT1 PAPPA PLIN2 SERPINA1 LRIG1 HELZ2 SLC25A20 SAA4 TM4SF4 PPP3R1 PTGS2 E2F2 EDN1 SLC7A5 PINK1 NFKBIA CDK1 CXCL6 FAM43A PLPP3 PDGFRL ODAPH SLC39A14 BIRC2 KYNU AXIN2 RFLNA MMP7 NFKBIZ DIRAS2 COXFA4L3 PARP9 NUFIP2 PKIB MATN2 CXCL5 PSAT1 PTGES CCL2 TNFAIP6 TNFAIP3 DDIT4L INSIG1 NPPB SC5D CSNK1G2 ADAP1 CXCL12 EXPH5 HMGA2 PLTP CAST LURAP1L IRF9 ADAMTS9 ASPM USB1 MAL SOCS3 SERPINB2 PRICKLE1 SAA2 TINAGL1 KLF4 EPHX4 BTG2 TNIP1 ACKR3 GPR137C IL1B NRCAM GEM ABCA1 CLEC4E CCL3L3 SYTL2 CCNB1 RAB24 NAV2 SOD2 ZNF394 KRT80 C1QTNF1 PTGER4 SYNE2 CDKN2B NEFM OAS2 CCL3L1 MSC ANGPTL4 CSF3 TTC29 MRRF MAP3K8 SCG5 PHGDH IL17RB LUM KCNK1 TNIP3 SNAI2 SPRY1 MYLIP ASNS PIGV ASS1
Column: pone.0222948.s002.xlsx-Sheet1-Unnamed_36

Genes (44): SOD2 PLPP3 PTGS2 UBD CCL2 CCL20 CSF3 CEBPD CYP1B1 CXCL5 RCAN1 CXCL1 PTGES PAPPA SAA1 SLC7A2 GBP2 EDN1 TNFAIP6 CXCL12 KYNU CCL3 MAP3K8 NAV2 IL1A LRIG1 GOLT1A TRIB3 COXFA4L3 CCL3L3 GNA15 NFKBIZ LIPG LRRN3 HMOX1 CXCL2 IL1B CXCL6 SERPINB2 NPPB UPP1 TNF PIM2 CDKN2B
Column: pone.0222948.s002.xlsx-Sheet1-Unnamed_38

Paper: PMC6776339
